Paper: PMC3287858
Gene lists read by software from the paper's tables and supplementary files (Rummagene). Names were converted to human gene symbols, whatever the organism studied; row order is not kept.

Column: 1753-6561-5-S9-S23.nxml--Gene
Caption: We applied the proposed method to analyze the quantitative trait Q**1**  Power comparison of the aggregating U-Test and QuTieFLT1VEGFCELAVL4FLT4HIF1AVEGFAKDRHIF3AARNT
Genes (9): FLT1 HIF1A VEGFA HIF3A VEGFC FLT4 ELAVL4 ARNT KDR
